Paper: PMC3499641
Source: Rummagene, which extracts columns of genes from supplementary tables. Genes are given as human symbols even where the study used another organism, and not in the table's order.

Column: NIHMS389248-supplement-supplement_1.pdf-5-Gene
Caption: in WT kidneys. In the TLR4 KO mice, we did not see such increases. **Supplemental Figure 1**
Genes (14): CCL2, CCL5, CXCL1, ESM1, FGF2, GAPDH, ICAM1, IL10, IL6, NOS3, PF4, PTX3, SELE, SELP
